Paper: PMC6739105 (part 12 of 20)
Gene lists read by software from the paper's tables and supplementary files (Rummagene). Names were converted to human gene symbols, whatever the organism studied; row order is not kept.

Column: aau4139_Table_S2.xlsx-CMCFinalOut-Unnamed_123
Caption: Table S2
Genes (73): ADPRM, AGPAT5, AHCYL2, AP2A2, ARPC4, ASPDH, ATP5MF, BICD2, BSCL2, C4orf46, C8orf34, CDK10, CEP57L1, COG8, DENND11, DIO2, DPH7, EID2B, EML6, ENTPD4, FAT3, FICD, GABBR1, GABRA5, GALT, GATM, GRB2, HMGB2, IARS1, IFFO2, IGF2R, IMPDH2, INPP5J, KBTBD3, LSM14A, MACO1, MAP7D2, MAP9, MARS1, MIB2, MICAL3, MITF, PCSK1, PET117, POP7, PPARA, PRR13, PSMB4, RAB6A, RDH14, RNF5, RXRB, S100A16, SDHD, SLC30A10, SLC39A10, TMEM184B, TMEM203, TOMM20, TRAPPC2, TRIM27, TSPYL5, TTLL11, USP7, VPS8, ZBTB10, ZFYVE9, ZNF121, ZNF316, ZNF398, ZNF596, ZNF672, ZNF879

Column: aau4139_Table_S2.xlsx-CMCFinalOut-Unnamed_125
Caption: Table S2
Genes (72): ACSL5, ACSL6, ASPNAT, ASXL1, ATG4B, ATP6V0C, BRMS1, C1orf174, CERS1, CHD2, COL27A1, CTC1, CYP7B1, DIO2, DIPK1C, DISP3, ETFRF1, ETV5, FAM20C, FAM228B, FANCM, FDX2, FLNA, FUCA1, GABRD, GOLGA2, GPR173, IARS1, IQUB, KCMF1, KLHL11, LCMT1, MIF, MRPL20, NPIPB5, NRAS, PARG, PINK1, PNMA2, PNMA5, PPP1R26, PSMD12, PSMD2, RAD51AP2, RCC1, RIMOC1, SF3B3, SGTB, SLC22A5, SMCO4, SP3, SQSTM1, TDRD7, TECPR1, TLCD4, TMED4, TMEM170B, TMEM250, TMX2, TRRAP, TRUB1, TTC4, TUBB3, TXNRD1, UBR1, ZFYVE9, ZNF10, ZNF407, ZNF460, ZNF512, ZNF546, ZNF84

Column: aau4139_Table_S2.xlsx-CMCFinalOut-Unnamed_127
Caption: Table S2
Genes (54): ADGRA3, AMFR, ARIH2, ARL2, ATL1, ATXN7L3B, C10orf105, C15orf61, CACNB3, CATSPERE, CDC42SE1, CDK5R1, COX5A, CPSF2, CTNNA3, CTXN3, DDI2, DHX16, DNAH17, EGLN2, EPM2AIP1, FAM78B, HTT, LAGE3, LRRC20, MAP3K11, MIER1, NCOR2, NHSL2, PHKG1, PIK3R4, REL, RPL15, SANBR, SEMA4A, SFT2D2, SGSH, SH3BP5L, SON, SYNGAP1, TBC1D8, TBKBP1, TMEM100, TNKS, TRIM27, TRNP1, UBE2E1, WNK3, ZBTB2, ZMAT4, ZNF253, ZNF273, ZNF480, ZNF880

Column: aau4139_Table_S2.xlsx-CMCFinalOut-Unnamed_129
Caption: Table S2
Genes (49): ACOX1, AP1G1, ATP6AP2, ATXN7L3B, BRD3OS, C17orf107, CHMP1B, COPS8, CORO6, EEF2, EIF1AD, FDX2, FILIP1L, GDI1, GLTPD2, GMFB, GPN1, GPR19, GPT, HDIP1, IFT70B, MCFD2, MRPL11, MTFP1, NUDT11, PCP4L1, PLCXD2, PPA1, PRELID2, PRKAG1, RBBP4, RMDN1, S100A16, SFT2D2, SLBP, SLC22A5, SMARCAD1, SPTSSB, SRPK3, SUSD5, SYT15, TAFA5, TENM3, THAP4, TONSL, YTHDF2, ZNF136, ZNF43, ZNF611

Column: aau4139_Table_S2.xlsx-CMCFinalOut-Unnamed_131
Caption: Table S2
Genes (51): ACOX1, ADARB1, ATOH8, ATXN7L3B, BCAP31, BRINP3, C2orf68, CD47, CFAP44, CLASP2, DAZAP2, DDB1, DENND6B, DYNLL2, ENHO, FBXO16, FNBP1, FNIP1, FXYD7, HMGN4, KLHL9, METTL23, MRPL20, MYL6B, MZT1, NFS1, OST4, PEDS1, PEG3, PIPOX, PLCXD2, PLXNB3, RBM33, RUVBL1, SELENOT, SF3A3, SGTB, SH2B1, TECPR1, TMED4, TMEM145, TMEM167A, TMEM200B, TMEM232, VCP, WDR26, ZNF627, ZNF664, ZNF700, ZNF780A, ZNF850

Column: aau4139_Table_S2.xlsx-CMCFinalOut-Unnamed_133
Caption: Table S2
Genes (43): ATP6AP2, BRK1, CAPN2, CCT2, CD47, CHST6, COMMD8, COXFA4, DACT3, DENND6A, EFCAB6, EML6, GABRB1, GRM3, KRT222, LGI3, LRRC14, MAML2, MAT2A, MIF, MRPL12, MYO15B, NFS1, NICOL1, PCDH9, PNMA6F, POMK, PRKDC, RNF41, RNF5, RTL5, SCN4B, SLC3A2, SLC9A6, TIGD5, TMX2, TSN, TSTD1, USP24, VEGFB, ZBED5, ZNF12, ZNF470

Column: aau4139_Table_S2.xlsx-CMCFinalOut-Unnamed_135
Caption: Table S2
Genes (37): AIFM3, ANKRD34C, CYGB, EFNA1, ELAPOR2, GLOD4, GSTM2, H2BC21, IFT70A, JAK1, LAGE3, LASP1NB, LCMT2, MLLT11, MOB2, MSRB3, NIF3L1, OGDHL, PRKDC, PUF60, RILPL1, SAMD12, SELENOF, SHANK3, SMIM20, STT3B, STUM, SUPT3H, THAP9, TMEM141, TMEM167B, TMEM178B, TMEM63A, TRAF6, VSTM2A, ZEB2, ZNF75D

Column: aau4139_Table_S2.xlsx-CMCFinalOut-Unnamed_137
Caption: Table S2
Genes (31): ARFIP1, CALHM1, CAMTA1, CHP1, CNBP, CYRIA, DNM3, FAM131A, HAUS3, HNRNPF, JAG2, MAPK11, MMADHC, MRPL46, NME1, OAF, OGA, PBXIP1, PPME1, PRELID1, PRKRA, RALGAPB, S1PR5, SHANK2, SPRN, SVIP, TMEM203, TMPPE, TOMM7, VIRMA, ZBTB14

Column: aau4139_Table_S2.xlsx-CMCFinalOut-Unnamed_139
Caption: Table S2
Genes (34): ABCG4, ATL1, BNIP3, CEBPD, CLEC2L, CRYL1, EGLN2, ENOX2, FES, GPN1, HRH1, INO80E, IPO9, LASP1NB, LPCAT4, LYRM9, MAN1A2, NRBP2, PDCD6IP, PJA1, PLXNB3, POFUT2, PPM1K, PPME1, PPP1R3E, RPS21, RPS6KA4, SOWAHB, TCEA1, TRMT9B, TSEN34, UBE2H, ZC3H6, ZDBF2

Column: aau4139_Table_S2.xlsx-CMCFinalOut-Unnamed_141
Caption: Table S2
Genes (29): ABCD2, AP5Z1, AURKAIP1, BTRC, CERS1, CIBAR1, CKMT1B, DDR1, FDX2, GABRD, GYG1, HCLS1, HSPA4, KLHL9, KNTC1, NHLRC3, PPARA, RAD23A, RIMKLA, SMIM17, SNAPC4, TMEM196, UBALD2, UBXN10, ZBTB2, ZCWPW2, ZKSCAN5, ZNF407, ZNF793

Column: aau4139_Table_S2.xlsx-CMCFinalOut-Unnamed_143
Caption: Table S2
Genes (25): ATXN7L3B, CLMP, CRPPA, CTXN3, DAGLB, EIF4E1B, MCFD2, MYT1L, NBR1, NR2F1, NWD1, PACS2, PGBD4, PNMA2, PNRC2, PRKCE, RNF5, SGCB, SGPL1, SH2D5, TLE1, TSPYL5, TUBB4B, ZFP41, ZNF460

Column: aau4139_Table_S2.xlsx-CMCFinalOut-Unnamed_145
Caption: Table S2
Genes (19): ANXA6, APOD, HIGD1A, IARS1, ILRUN, JAKMIP3, LY6H, NPAS2, PJA1, PSENEN, RELL1, SMARCAD1, SMG8, THAP7, TLN2, TRIM27, VCP, ZDHHC21, ZNF121

Column: aau4139_Table_S2.xlsx-CMCFinalOut-Unnamed_147
Caption: Table S2
Genes (20): ARL6IP6, BCAP31, CLIC1, DCAF12, DMXL1, ELOVL2, ENTPD4, ERCC6L2, ESRRG, IFT70B, KCNA2, KIAA0232, MAP3K5, PTGDR2, RPS19BP1, SGSM1, SLC3A2, SPICE1, YTHDF2, ZNF793

Column: aau4139_Table_S2.xlsx-CMCFinalOut-Unnamed_149
Caption: Table S2
Genes (20): CIPC, CRELD1, EHMT2, FAM241A, GANC, GAS6, GET3, MLF1, MYL6B, NFKBIL1, OGA, PRPF40A, RIC8A, SDC2, SLC3A2, TMEM229B, TOB2, ZBTB22, ZNF483, ZNF675

Column: aau4139_Table_S2.xlsx-CMCFinalOut-Unnamed_151
Caption: Table S2
Genes (18): CCS, DAZAP2, DHX36, FADS3, GLB1, IFT70A, KCTD12, NPY5R, PLCB1, PRKX, PSMD2, RASGEF1A, RIMOC1, SLC35B4, SMOC1, SRC, TMEM233, VDAC1

Column: aau4139_Table_S2.xlsx-CMCFinalOut-Unnamed_153
Caption: Table S2
Genes (16): C2CD4C, CRTAP, DNAH17, EIF6, GSTM2, HAUS3, IARS1, MAB21L1, MAP10, PACS2, PIRT, RALGAPA1, SCAMP5, SELENOT, SLC4A2, TAF7

Column: aau4139_Table_S2.xlsx-CMCFinalOut-Unnamed_155
Caption: Table S2
Genes (15): ATP6AP2, ATXN7L3B, COG8, DDAH2, DHX36, FAM110C, H2AC25, IST1, MRPL20, OXSR1, SELENOT, SF3B3, SPOUT1, TMEM67, ZNF624

Column: aau4139_Table_S2.xlsx-CMCFinalOut-Unnamed_157
Caption: Table S2
Genes (12): ARHGEF25, C10orf105, C5orf24, CKAP5, FAM120C, KCNQ5, LRRC10B, MAML2, MYO18A, NEU1, R3HCC1L, TMEM9B

Column: aau4139_Table_S2.xlsx-CMCFinalOut-Unnamed_159
Caption: Table S2
Genes (11): ASPNAT, F8, FKBPL, KYAT1, NFKBIL1, NUPR1, PCDHGB6, PLEC, SCFD2, SGTB, SPIN4

Column: aau4139_Table_S2.xlsx-CMCFinalOut-Unnamed_161
Caption: Table S2
Genes (12): CACNB4, GAN, GNL1, GPR21, KLHL28, MYT1L, NIF3L1, RBM12, SELENOH, THAP2, TXNRD1, ZNF793

Column: aau4139_Table_S2.xlsx-CMCFinalOut-Unnamed_163
Caption: Table S2
Genes (9): C1D, HAUS3, IARS1, NBR1, NRIP1, PAQR9, SLC61A1, SYNE3, ZBTB10

Column: aau4139_Table_S2.xlsx-CMCFinalOut-Unnamed_165
Caption: Table S2
Genes (9): ARHGDIG, CADM1, DDOST, DYNC1H1, FAF1, FAR1, KCNA3, MAOA, TECPR2

Column: aau4139_Table_S2.xlsx-CMCFinalOut-Unnamed_167
Caption: Table S2
Genes (9): BRWD1, CEP43, CXorf38, IARS1, LRRC75A, OPA1, PCP4L1, TAFA2, TMEM235

Column: aau4139_Table_S2.xlsx-CMCFinalOut-Unnamed_169
Caption: Table S2
Genes (8): CEP57L1, DCLRE1A, DENND1B, NIF3L1, NRAS, SMIM5, UBE2H, YJEFN3

Column: aau4139_Table_S2.xlsx-CMCFinalOut-Unnamed_171
Caption: Table S2
Genes (6): ARHGEF12, FANCM, LINC02798, PRKDC, TRIM27, ZDHHC23

Column: aau4139_Table_S5.xlsx-CMC-TCF4; aau4139_Table_S5.xlsx-CMC-Unnamed_1
Caption: Table S5
Genes (53): ARHGAP21, ARHGEF17, ARL5B, ATXN1, BBX, BCL6, CDH8, CEP104, CFAP97, CHRM3, CPNE2, CRY1, DTX3, EIF4G1, ERBB4, GAB1, GNB1, GRIK1, IBA57, JMJD6, KBTBD2, KLHL36, LCOR, LIMCH1, LRRC8B, MGAT4A, MYCN, NLGN1, NUCB1, PDE10A, PDE3A, PDE4D, PHF6, PODXL2, POU3F3, PPP2R5A, RBPJ, RORA, SAMTOR, SEC23IP, SLC1A4, SOX6, SP1, SRSF6, TMBIM6, TMEM108, TMEM63C, TRIM2, ZBTB14, ZBTB38, ZDHHC23, ZEB2, ZNF608

Column: aau4139_Table_S5.xlsx-CMC-NR1H2; aau4139_Table_S5.xlsx-CMC-Unnamed_8
Caption: Table S5
Genes (45): ACVR1B, ADGRA3, AP1B1, AP5M1, CHAF1B, CRB1, FBXW5, FNDC4, GIPC1, GOLGA3, GPR107, KANSL3, KCNIP3, KIAA1143, LTBP3, MAP2K2, MAZ, MTA3, MYG1, NPDC1, PCCB, PCYT1B, PHF1, PHLDA3, PMPCB, PPM1F, R3HDM2, RNF103, STK11, STX10, SYMPK, THAP2, TMEM145, TRAF7, TRPC4AP, TSC22D4, TSN, TTC19, URM1, VPS39, WBP1, WDR73, ZBTB7B, ZHX1, ZNF74

Column: aau4139_Table_S5.xlsx-CMC-HDAC9; aau4139_Table_S5.xlsx-CMC-Unnamed_14
Caption: Table S5
Genes (25): ADCYAP1, ATP2B3, B4GALNT3, CDC14B, CLSTN2, COL27A1, DTX4, ELK1, HDAC5, IPO5, KCNV1, MREG, NOL4, NPTX1, OLFM3, PICK1, PRKAB2, PRKG2, PRMT8, PTPRU, RELN, RGS7, WWC2, ZDHHC15, ZWILCH

Column: aau4139_Table_S5.xlsx-CMC-ZNF436; aau4139_Table_S5.xlsx-CMC-Unnamed_20
Caption: Table S5
Genes (28): ALKBH2, ATP2B4, BAD, BRPF1, CLP1, DDX6, HDIP1, ITPRIPL2, LAMA2, LRRC55, MIDEAS, PHF5A, PPM1L, PTCHD1, RASGEF1A, RNF139, SMAD1, SMAD3, SYNC, TCIM, TMED10, TXNDC15, YTHDF1, ZNF227, ZNF263, ZNF547, ZNF592, ZNF776

Column: aau4139_Table_S5.xlsx-CMC-ZNF10; aau4139_Table_S5.xlsx-CMC-Unnamed_26
Caption: Table S5
Genes (29): ATP6V1C1, AURKAIP1, BAG5, COPZ1, DCTN6, DEF8, FANCM, GMPS, KDM5B, KLHL9, MACIR, MON2, MSL2, NDUFB8, PLSCR1, RANBP3, SEMA6B, SET, SRD5A1, SRSF6, SUCO, TUG1, WAPL, ZBED8L, ZBTB35, ZNF140, ZNF26, ZNF33A, ZNF557

Column: aau4139_Table_S5.xlsx-CNON-Unnamed_1
Caption: Table S5
Genes (47): ATP10A, ATXN1L, BIVM, CACNA1A, CALCRL, CAND2, CDKL2, CILK1, CLCF1, COL27A1, CPNE2, DACT3, DAW1, DISC1, DTX4, FGFRL1, FHL2, GIMAP2, HAS3, HHIP, IBA57, JMJD6, MAP2K1, MGAT4A, NPAS3, NT5E, PHF6, PLEKHG4B, PRICKLE2, RBL2, RGL1, RORA, RUNX1T1, SHF, SLC38A4, SLC3A2, SLC7A5, SNAI2, SNPH, SRSF6, TMEM119, TMEM204, TPP2, TRIB2, TSPAN9, WDSUB1, ZNF775

Column: aau4139_Table_S5.xlsx-CNON-Unnamed_8
Caption: Table S5
Genes (16): C12orf57, COPE, DAPK3, DEAF1, FASTK, FBXW5, IGSF8, MOB2, PPP1R12C, PSMA3, RUFY2, SCYL1, VPS28, XIAP, ZBTB17, ZMYND11

Column: aau4139_Table_S5.xlsx-CNON-Unnamed_14
Caption: Table S5
Genes (11): ATOSA, ATP9A, CALCOCO1, DMPK, GALNT13, HDAC5, IRAG1, PATJ, PKD2, PTPRM, YPEL5

Column: aau4139_Table_S5.xlsx-CNON-Unnamed_20
Caption: Table S5
Genes (31): ABLIM2, AUH, BAZ2B, CCNE1, CCNG2, CD38, CFAP20, CLK4, CTPS1, FAXDC2, HBP1, IDH3A, IFITM2, IFRD2, IRF9, KCTD18, LDB1, LGALS3, MAPRE1, MFSD2A, MOV10L1, ORAI3, PARP14, PNO1, POLR2D, RBM43, RRAGB, SCLY, TBCK, ZMYND19, ZNF836

Column: aau4139_Table_S5.xlsx-CNON-Unnamed_26
Caption: Table S5
Genes (8): FAM78B, GJA1, GOLGB1, MLH3, SH3YL1, TAS2R4, VPS13C, ZNF577

Column: aau4139_Table_S11.xlsx-Sheet1-CMC
Caption: Table S11
Genes (5): HDAC9, NR1H2, TCF4, ZNF10, ZNF436

Column: aau4139_Table_S6.xlsx-Day3-Pathway_Ribosome
Caption: Table S6
Genes (77): MRPL10, MRPL13, MRPL14, MRPL15, MRPL18, MRPL20, MRPL22, MRPL23, MRPL24, MRPL27, MRPL28, MRPL3, MRPL32, MRPL34, MRPL36, MRPL4, MRPS10, MRPS12, MRPS21, MRPS7, MRPS9, RPL10, RPL13, RPL13A, RPL15, RPL18, RPL18A, RPL19, RPL21, RPL22L1, RPL23A, RPL24, RPL26L1, RPL27, RPL27A, RPL28, RPL29, RPL30, RPL32, RPL35, RPL35A, RPL36, RPL36AL, RPL37A, RPL38, RPL39, RPL4, RPL41, RPL7, RPL7A, RPL8, RPLP0, RPLP1, RPLP2, RPS12, RPS13, RPS14, RPS15, RPS16, RPS17, RPS18, RPS19, RPS2, RPS24, RPS26, RPS27A, RPS27L, RPS28, RPS29, RPS3, RPS4X, RPS5, RPS7, RPS9, RPSA, RSL24D1, UBA52

Column: aau4139_Table_S6.xlsx-Day3-Pathway_p53_signaling_pathway
Caption: Table S6
Genes (29): BAX, BBC3, BID, CASP3, CCND1, CCND3, CCNG1, CDKN1A, CYCS, DDB2, EI24, FAS, GADD45A, GADD45B, IGFBP3, MDM2, PIDD1, PMAIP1, PPM1D, RPRM, RRM2B, SERPINE1, SESN1, SESN2, SHISA5, THBS1, TNFRSF10B, TP53I3, ZMAT3

Column: aau4139_Table_S6.xlsx-Day3-Unnamed_4
Caption: Table S6
Genes (11): ATM, ATR, CCNB2, CCND2, CCNG2, GADD45G, GTSE1, MDM4, SESN3, TP53, TSC2

Column: aau4139_Table_S6.xlsx-Day3-Pathway_Axon_guidance
Caption: Table S6
Genes (15): CDC42, CFL1, CFL2, CXCR4, EFNA4, EFNB2, EPHA2, HRAS, NRAS, PAK4, PARD6A, PLXNB2, RHOA, RND1, RRAS

Column: aau4139_Table_S6.xlsx-Day3-Unnamed_7
Caption: Table S6
Genes (63): ABLIM1, BMPR1B, BMPR2, BOC, CAMK2A, CAMK2G, DCC, DPYSL2, EFNA5, EFNB3, EPHA3, EPHA4, EPHA5, EPHA7, EPHB1, EPHB2, FYN, FZD3, GSK3B, L1CAM, LRRC4C, NRP1, NTN4, NTNG2, PAK1, PAK3, PAK5, PDK1, PIK3R1, PIK3R3, PLXNA1, PLXNA2, PLXNA3, PLXNA4, PLXNB1, PLXNC1, PPP3CA, PTCH1, PTK2, RASA1, ROBO1, ROBO2, ROBO3, RYK, SEMA3C, SEMA3D, SEMA5A, SEMA5B, SEMA6A, SEMA6B, SEMA6C, SEMA6D, SLIT1, SLIT2, SLIT3, SRGAP1, SRGAP2, SRGAP3, SSH2, TRPC4, UNC5A, WNT5A, WNT5B

Column: aau4139_Table_S6.xlsx-Day3-Pathway_Focal_adhesion
Caption: Table S6
Genes (32): ACTB, ACTG1, ACTN1, BCAR1, CAV1, CCND1, CCND3, CDC42, CRK, CRKL, FLNC, GRB2, HRAS, ITGA5, JUN, MYL12A, MYL12B, MYL9, PAK4, PDGFB, PPP1CA, PPP1CC, PXN, RHOA, SHC1, SPP1, THBS1, THBS2, TLN1, VASP, VCL, ZYX

Column: aau4139_Table_S6.xlsx-Day3-Unnamed_10
Caption: Table S6
Genes (54): AKT3, ARHGAP5, BRAF, CCND2, COL1A1, COL1A2, COL4A1, COL4A2, COL4A5, COL6A1, COL6A2, COL6A3, COL9A1, DOCK1, EGFR, ERBB2, FN1, FYN, GSK3B, ITGA11, ITGA2, ITGA6, ITGB5, LAMA1, LAMA2, LAMA4, LAMA5, LAMB2, LAMC3, MAPK10, MAPK8, MAPK9, MYL5, MYLK, PAK1, PAK3, PAK5, PARVA, PIK3R1, PIK3R3, PPP1R12B, PRKCG, PTK2, RAPGEF1, RELN, SHC2, SHC3, SOS1, SOS2, THBS4, TLN2, VAV2, VAV3, XIAP

Column: aau4139_Table_S6.xlsx-Day3-Pathway_Proteasome
Caption: Table S6
Genes (27): POMP, PSMA5, PSMA7, PSMB1, PSMB2, PSMB3, PSMB4, PSMB5, PSMB6, PSMB7, PSMC1, PSMC2, PSMC3, PSMC4, PSMC5, PSMC6, PSMD12, PSMD13, PSMD14, PSMD2, PSMD3, PSMD4, PSMD6, PSMD7, PSMD8, PSME3, PSMF1

Column: aau4139_Table_S6.xlsx-Day3-Pathway_Proteoglycans_in_cancer
Caption: Table S6
Genes (37): ACTB, ACTG1, ARAF, CASP3, CAV1, CCND1, CD63, CDC42, CDKN1A, CTSL, EIF4B, EZR, FAS, FGF2, FLNC, GRB2, HBEGF, HIF1A, HRAS, ITGA5, MDM2, MYC, NRAS, NUDT16L1, PLAUR, PPP1CA, PPP1CC, PXN, RHOA, RRAS, SDC1, SDC2, SDC4, THBS1, TLR4, WNT3A, WNT9A

Column: aau4139_Table_S6.xlsx-Day3-Unnamed_16
Caption: Table S6
Genes (46): AKT3, ANK2, ANK3, BRAF, CAMK2A, CAMK2G, CBLB, DCN, DROSHA, EGFR, ERBB2, ERBB4, FGFR1, FN1, FZD3, FZD7, GPC1, GPC3, HSPG2, ITGA2, ITGB5, ITPR2, ITPR3, MAP2K2, MAPK11, MTOR, PAK1, PDCD4, PIK3R1, PIK3R3, PPP1R12B, PRKACA, PRKCG, PTCH1, PTK2, RDX, RPS6KB1, SOS1, SOS2, TGFB2, TIAM1, TP53, VAV2, WNT5A, WNT5B, WNT7A

Column: aau4139_Table_S6.xlsx-Day3-Pathway_Neurotrophin_signaling_pathway
Caption: Table S6
Genes (25): ARHGDIA, ATF4, BAX, BEX3, CALM2, CDC42, CRK, CRKL, GRB2, HRAS, IRAK1, IRAK2, IRS1, JUN, NFKBIB, NFKBIE, NRAS, NTRK3, PRDM4, PRKCD, RELA, RHOA, RPS6KA1, SHC1, ZNF274

Column: aau4139_Table_S6.xlsx-Day3-Unnamed_19
Caption: Table S6
Genes (30): AKT3, BRAF, CALM1, CAMK2A, CAMK2G, CAMK4, GSK3B, IRAK4, KIDINS220, MAGED1, MAP2K2, MAP2K5, MAPK10, MAPK11, MAPK8, MAPK9, NGFR, NTRK2, PIK3R1, PIK3R3, RAPGEF1, RPS6KA2, RPS6KA5, RPS6KA6, SHC2, SHC3, SORT1, SOS1, SOS2, TP53

Column: aau4139_Table_S6.xlsx-Day3-Pathway_Long-term_potentiation
Caption: Table S6
Genes (9): ARAF, ATF4, CALM2, HRAS, NRAS, PPP1CA, PPP1CC, RAPGEF3, RPS6KA1

Column: aau4139_Table_S6.xlsx-Day3-Unnamed_22
Caption: Table S6
Genes (26): ADCY1, ADCY8, BRAF, CACNA1C, CALM1, CAMK2A, CAMK2G, CAMK4, CREBBP, GNAQ, GRIA1, GRIA2, GRIN2A, GRIN2D, GRM1, ITPR2, ITPR3, MAP2K2, PLCB1, PLCB4, PPP1R1A, PPP3CA, PRKACA, PRKCG, RPS6KA2, RPS6KA6

Column: aau4139_Table_S6.xlsx-Day3-Pathway_Endocrine_resistance
Caption: Table S6
Genes (13): ARAF, BAX, CCND1, CDKN1A, FOS, GRB2, HBEGF, HRAS, JUN, MDM2, NOTCH4, NRAS, SHC1

Column: aau4139_Table_S6.xlsx-Day3-Unnamed_25
Caption: Table S6
Genes (32): ADCY1, ADCY2, ADCY8, AKT3, BRAF, CDKN2C, DLL1, DLL3, EGFR, ERBB2, GNAS, JAG2, MAP2K2, MAPK10, MAPK11, MAPK8, MAPK9, MTOR, NCOA3, NCOR1, NOTCH1, NOTCH3, PIK3R1, PIK3R3, PRKACA, PTK2, RPS6KB1, SHC2, SHC3, SOS1, SOS2, TP53

Column: aau4139_Table_S6.xlsx-Day3-Pathway_Pathways_in_cancer
Caption: Table S6
Genes (58): ARAF, AXIN1, BAX, BCL2L1, BID, CASP3, CCND1, CDC42, CDKN1A, CDKN2B, CHUK, CKS1B, CRK, CRKL, CXCR4, CYCS, DAPK3, ELOB, ELOC, EPAS1, ETS1, FADD, FAS, FGF2, FOS, FOXO1, GNA13, GNB2, GNG11, GNG5, GRB2, GSTP1, HIF1A, HRAS, HSP90AA1, HSP90AB1, JUN, KITLG, MDM2, MYC, NCOA4, NFKB2, NRAS, PDGFB, RALB, RALBP1, RASSF1, RELA, RHOA, RXRB, TFG, TGFB3, TGFBR2, TPM3, TRAF4, VHL, WNT3A, WNT9A

Column: aau4139_Table_S6.xlsx-Day3-Unnamed_28
Caption: Table S6
Genes (79): ADCY1, ADCY2, ADCY8, AKT3, APC, APC2, APPL1, ARHGEF11, ARNT2, BRAF, BRCA2, CBLB, COL4A1, COL4A2, COL4A5, CREBBP, CTBP2, CTNNA2, DAPK1, DCC, EDNRB, EGFR, ERBB2, FGF10, FGF13, FGF14, FGF9, FGFR1, FGFR2, FN1, FZD3, FZD7, GLI2, GNAQ, GNAS, GNB3, GNG2, GNG4, GNG7, GSK3B, ITGA2, ITGA6, JAK1, LAMA1, LAMA2, LAMA4, LAMA5, LAMB2, LAMC3, LPAR4, MAP2K2, MAPK10, MAPK8, MAPK9, MSH3, MTOR, PIAS2, PIK3R1, PIK3R3, PLCB1, PLCB4, PLD1, PLEKHG5, PRKACA, PRKCG, PTCH1, PTK2, RUNX1T1, RXRG, SOS1, SOS2, TCF7L1, TGFB2, TP53, TPR, WNT5A, WNT5B, WNT7A, XIAP

Column: aau4139_Table_S6.xlsx-Day3-Pathway_ErbB_signaling_pathway
Caption: Table S6
Genes (13): ABL2, ARAF, CDKN1A, CRK, CRKL, GRB2, HBEGF, HRAS, JUN, MYC, NRAS, PAK4, SHC1

Column: aau4139_Table_S6.xlsx-Day3-Unnamed_31
Caption: Table S6
Genes (27): BRAF, CAMK2A, CAMK2G, CBLB, EGFR, ERBB2, ERBB4, GSK3B, MAP2K2, MAPK10, MAPK8, MAPK9, MTOR, NRG1, NRG3, PAK1, PAK3, PAK5, PIK3R1, PIK3R3, PRKCG, PTK2, RPS6KB1, SHC2, SHC3, SOS1, SOS2

Column: aau4139_Table_S6.xlsx-Day3-Pathway_mTOR_signaling_pathway
Caption: Table S6
Genes (29): AKT1S1, ATP6V1B2, ATP6V1C1, ATP6V1E1, ATP6V1F, ATP6V1G1, CHUK, EIF4B, EIF4E, FLCN, GRB2, HRAS, IRS1, LAMTOR2, LAMTOR4, MLST8, NRAS, RHOA, RPS6KA1, RRAGA, RRAGC, SEH1L, SESN2, SGK1, SLC3A2, SLC7A5, TNFRSF1A, WNT3A, WNT9A

Column: aau4139_Table_S6.xlsx-Day3-Unnamed_34
Caption: Table S6
Genes (34): AKT3, BRAF, CLIP1, DEPDC5, FNIP2, FZD3, FZD7, GSK3B, INSR, LPIN1, LRP6, MAP2K2, MTOR, PIK3R1, PIK3R3, PRKAA2, PRKCG, PRR5, RNF152, RPS6KA2, RPS6KA6, RPS6KB1, RPTOR, RRAGB, RRAGD, SOS1, SOS2, TSC2, ULK1, ULK2, WDR59, WNT5A, WNT5B, WNT7A

Column: aau4139_Table_S6.xlsx-Day3-Pathway_Renal_cell_carcinoma
Caption: Table S6
Genes (18): ARAF, CDC42, CRK, CRKL, ELOB, ELOC, EPAS1, ETS1, FLCN, GRB2, HIF1A, HRAS, JUN, NRAS, PAK4, PDGFB, TGFB3, VHL

Column: aau4139_Table_S6.xlsx-Day3-Unnamed_37
Caption: Table S6
Genes (14): AKT3, ARNT2, BRAF, CREBBP, MAP2K2, PAK1, PAK3, PAK5, PIK3R1, PIK3R3, RAPGEF1, SOS1, SOS2, TGFB2

Column: aau4139_Table_S6.xlsx-Day3-Pathway_MAPK_signaling_pathway
Caption: Table S6
Genes (40): ATF4, CASP3, CDC42, CHUK, CRK, CRKL, DAXX, DUSP16, DUSP3, DUSP4, DUSP6, DUSP9, ECSIT, FAS, FGF2, FLNC, FOS, GADD45A, GADD45B, GRB2, HRAS, HSPA8, HSPB1, JUN, MAP3K14, MAPK8IP1, MYC, NFKB2, NR4A1, NRAS, PDGFB, RELA, RELB, RPS6KA1, RRAS, SRF, TAB2, TGFB3, TGFBR2, TNFRSF1A

Column: aau4139_Table_S6.xlsx-Day3-Unnamed_40
Caption: Table S6
Genes (51): AKT3, ATF2, BRAF, CACNA1B, CACNA1C, CACNA1G, CACNA1H, CACNA2D1, CACNA2D2, CACNB2, CACNB4, CACNG4, CACNG8, CDC25B, EGFR, FGF10, FGF13, FGF14, FGF9, FGFR1, FGFR2, GADD45G, MAP2K2, MAP2K5, MAP2K6, MAP3K12, MAP3K20, MAP4K3, MAP4K4, MAPK10, MAPK11, MAPK8, MAPK8IP3, MAPK9, MAPT, NF1, NLK, NTRK2, PAK1, PPP3CA, PRKACA, PRKCG, RASA1, RPS6KA2, RPS6KA5, RPS6KA6, SOS1, SOS2, STMN1, TGFB2, TP53

Column: aau4139_Table_S6.xlsx-Day3-Pathway_Regulation_of_actin_cytoskeleton
Caption: Table S6
Genes (39): ACTB, ACTG1, ACTN1, ARAF, ARPC4, ARPC5, ARPC5L, BAIAP2, BCAR1, BRK1, CDC42, CFL1, CFL2, CRK, CRKL, EZR, FGF2, GIT1, GNA13, HRAS, ITGA5, MYH9, MYL12A, MYL12B, MYL9, NRAS, PAK4, PDGFB, PFN1, PIP4K2C, PIP5K1A, PIP5K1B, PPP1CA, PPP1CC, PXN, RHOA, RRAS, TMSB4X, VCL

Column: aau4139_Table_S6.xlsx-Day3-Unnamed_43
Caption: Table S6
Genes (40): ABI2, APC, APC2, ARHGEF4, ARHGEF6, BRAF, CYFIP1, DOCK1, EGFR, FGF10, FGF13, FGF14, FGF9, FGFR1, FGFR2, FN1, GSN, IQGAP2, IQGAP3, ITGA11, ITGA2, ITGA6, ITGB5, MAP2K2, MYL5, MYLK, PAK1, PAK3, PAK5, PIK3R1, PIK3R3, PPP1R12B, PTK2, RDX, SOS1, SOS2, SSH2, TIAM1, VAV2, VAV3

Column: aau4139_Table_S6.xlsx-Day3-Pathway_Epstein-Barr_virus_infection
Caption: Table S6
Genes (54): CD58, CDKN1A, CHUK, GTF2B, GTF2E1, HDAC5, HLA-B, HLA-E, HSPA8, HSPB1, ICAM1, IRAK1, JUN, LYN, MAP3K14, MDM2, MYC, NEDD4, NFKB2, NFKBIB, NFKBIE, POLR1C, POLR2C, POLR2D, POLR2J, POLR2K, POLR2L, POLR3D, POLR3K, PSMC1, PSMC2, PSMC3, PSMC4, PSMC5, PSMC6, PSMD12, PSMD13, PSMD14, PSMD2, PSMD3, PSMD4, PSMD6, PSMD7, PSMD8, RAN, RELA, RELB, TAB2, TBPL1, TNFAIP3, VIM, YWHAB, YWHAG, YWHAZ

Column: aau4139_Table_S6.xlsx-Day3-Unnamed_46
Caption: Table S6
Genes (21): AKT3, ATF2, CREBBP, GSK3B, HDAC4, JAK1, MAP2K6, MAPK10, MAPK11, MAPK8, MAPK9, NCOR2, NUP214, PIK3R1, PIK3R3, PRKACA, RBPJ, SND1, TP53, TYK2, XPO1

Column: aau4139_Table_S6.xlsx-Day3-Pathway_Insulin_signaling_pathway
Caption: Table S6
Genes (21): ARAF, CALM2, CRK, CRKL, EIF4E, FOXO1, G6PC3, GRB2, HRAS, IRS1, IRS2, NRAS, PPP1CA, PPP1CC, PRKAB1, PRKAR2A, PTPN1, SHC1, SOCS1, SOCS3, SOCS4

Column: aau4139_Table_S6.xlsx-Day3-Unnamed_49
Caption: Table S6
Genes (34): ACACA, ACACB, AKT3, BRAF, CALM1, CBLB, EXOC7, FASN, GSK3B, INSR, MAP2K2, MAPK10, MAPK8, MAPK9, MTOR, PDE3B, PHKA2, PHKB, PIK3R1, PIK3R3, PRKAA2, PRKACA, PTPRF, PYGB, RAPGEF1, RPS6KB1, RPTOR, SHC2, SHC3, SORBS1, SOS1, SOS2, SREBF1, TSC2

Column: aau4139_Table_S6.xlsx-Day3-Pathway_Estrogen_signaling_pathway
Caption: Table S6
Genes (15): ATF4, CALM2, CREB3, CREB5, FOS, GRB2, HBEGF, HRAS, HSP90AA1, HSP90AB1, HSPA8, JUN, NRAS, PRKCD, SHC1

Column: aau4139_Table_S6.xlsx-Day3-Unnamed_52
Caption: Table S6
Genes (27): ADCY1, ADCY2, ADCY8, AKT3, ATF2, ATF6B, CALM1, CREB1, EGFR, GABBR1, GNAO1, GNAQ, GNAS, GRM1, ITPR2, ITPR3, KCNJ6, MAP2K2, PIK3R1, PIK3R3, PLCB1, PLCB4, PRKACA, SHC2, SHC3, SOS1, SOS2

Column: aau4139_Table_S6.xlsx-Day3-Pathway_Endocytosis
Caption: Table S6
Genes (49): ARF1, ARF3, ARFGAP2, ARPC4, ARPC5, ARPC5L, CAPZA1, CAPZA2, CAV1, CDC42, CHMP1A, CHMP1B, CHMP2B, CHMP4A, CHMP4B, CHMP7, CLTA, CLTB, CXCR4, EHD4, GIT1, HLA-B, HLA-E, HRAS, HSPA8, LDLRAP1, MDM2, NEDD4, PARD6A, PIP5K1A, PIP5K1B, RAB11FIP1, RAB11FIP5, RAB35, RAB5A, RAB5C, RAB7A, RBSN, RHOA, RNF41, SNX2, SNX3, SNX5, TFRC, TGFB3, TGFBR2, TSG101, VPS25, VPS37C

Column: aau4139_Table_S6.xlsx-Day3-Unnamed_55
Caption: Table S6
Genes (42): ACAP3, AGAP1, AMPH, AP2A2, AP2B1, ARAP2, ASAP2, CBLB, CLTCL1, CYTH2, DNM1, EGFR, EPS15, ERBB4, FGFR2, GBF1, GRK3, GRK5, IQSEC1, KIF5A, KIF5C, LDLR, MVB12B, NEDD4L, PLD1, PSD, PSD2, PSD3, RAB11FIP3, RUFY1, SH3GL2, SH3GL3, SH3GLB2, SH3KBP1, SPG21, TGFB2, VPS36, VPS45, WASHC2C, WIPF1, ZFYVE16, ZFYVE9

Column: aau4139_Table_S6.xlsx-Day3-Pathway_Circadian_entrainment
Caption: Table S6
Genes (6): CALM2, FOS, GNB2, GNG11, GNG5, PER1

Column: aau4139_Table_S6.xlsx-Day3-Unnamed_58
Caption: Table S6
Genes (34): ADCY1, ADCY2, ADCY8, ADCYAP1R1, CACNA1C, CACNA1G, CACNA1H, CALM1, CAMK2A, CAMK2G, CREB1, GNAO1, GNAQ, GNAS, GNB3, GNG2, GNG4, GNG7, GRIA1, GRIA2, GRIN2A, GRIN2D, GUCY1A2, ITPR3, KCNJ6, PER3, PLCB1, PLCB4, PRKACA, PRKCG, PRKG1, RASD1, RPS6KA5, RYR3

Column: aau4139_Table_S6.xlsx-Day3-Pathway_Longevity_regulating_pathway
Caption: Table S6
Genes (16): AKT1S1, ATF4, ATG101, BAX, CREB3, CREB5, EIF4E, FOXO1, HRAS, IRS1, IRS2, NRAS, PRKAB1, RELA, SESN1, SESN2

Column: aau4139_Table_S6.xlsx-Day3-Unnamed_61
Caption: Table S6
Genes (23): ADCY1, ADCY2, ADCY8, AKT3, APPL1, ATF2, ATF6B, CAMK4, CAMKK2, CREB1, INSR, MTOR, PIK3R1, PIK3R3, PRKAA2, PRKACA, RPS6KB1, RPTOR, SESN3, TP53, TSC2, ULK1, ULK2

Column: aau4139_Table_S6.xlsx-Day3-Pathway_Breast_cancer
Caption: Table S6
Genes (16): ARAF, AXIN1, CCND1, CDKN1A, FGF2, FOS, GRB2, HRAS, JUN, MYC, NFKB2, NOTCH4, NRAS, SHC1, WNT3A, WNT9A

Column: aau4139_Table_S6.xlsx-Day3-Unnamed_64
Caption: Table S6
Genes (39): AKT3, APC, APC2, BRAF, BRCA1, BRCA2, DLL1, DLL3, EGFR, ERBB2, FGF10, FGF13, FGF14, FGF9, FGFR1, FZD3, FZD7, GSK3B, HES5, JAG2, LRP6, MAP2K2, MTOR, NCOA1, NCOA3, NOTCH1, NOTCH3, PIK3R1, PIK3R3, RPS6KB1, SHC2, SHC3, SOS1, SOS2, TCF7L1, TP53, WNT5A, WNT5B, WNT7A

Column: aau4139_Table_S6.xlsx-Day3-Pathway_Colorectal_cancer
Caption: Table S6
Genes (12): ARAF, AXIN1, BAX, CASP3, CCND1, CYCS, FOS, JUN, MYC, RHOA, TGFB3, TGFBR2

Column: aau4139_Table_S6.xlsx-Day3-Unnamed_67
Caption: Table S6
Genes (16): AKT3, APC, APC2, APPL1, BRAF, DCC, GSK3B, MAPK10, MAPK8, MAPK9, MSH3, PIK3R1, PIK3R3, TCF7L1, TGFB2, TP53

Column: aau4139_Table_S6.xlsx-Day3-Pathway_Dopaminergic_synapse
Caption: Table S6
Genes (12): ATF4, CALM2, CREB3, CREB5, FOS, GNB2, GNG11, GNG5, GSK3A, PPP1CA, PPP1CC, PPP2CB

Column: aau4139_Table_S6.xlsx-Day3-Unnamed_70
Caption: Table S6
Genes (37): AKT3, ATF2, ATF6B, CACNA1B, CACNA1C, CALM1, CAMK2A, CAMK2G, CREB1, DRD2, GNAO1, GNAQ, GNAS, GNB3, GNG2, GNG4, GNG7, GRIA1, GRIA2, GRIN2A, GSK3B, ITPR2, ITPR3, KCNJ6, KIF5A, KIF5C, MAPK10, MAPK11, MAPK8, MAPK9, PLCB1, PLCB4, PPP2R3A, PPP2R5C, PPP3CA, PRKACA, PRKCG

Column: aau4139_Table_S6.xlsx-Day3-Pathway_Apoptosis
Caption: Table S6
Genes (34): ACTB, ACTG1, AIFM1, ATF4, BAK1, BAX, BBC3, BCL2L1, BID, CASP3, CHUK, CTSB, CTSL, CYCS, DAXX, EIF2S1, FADD, FAS, FOS, GADD45A, GADD45B, HRAS, JUN, LMNA, MAP3K14, MCL1, NRAS, PARP2, PIDD1, PMAIP1, RELA, TNFRSF10B, TNFRSF10D, TNFRSF1A

Column: aau4139_Table_S6.xlsx-Day3-Unnamed_73
Caption: Table S6
Genes (18): AKT3, ATM, GADD45G, ITPR2, ITPR3, LMNB1, MAP2K2, MAPK10, MAPK8, MAPK9, PARP1, PARP4, PIK3R1, PIK3R3, PTPN13, SPTAN1, TP53, XIAP

Column: aau4139_Table_S6.xlsx-Day14-Pathway_Focal_adhesion
Caption: Table S6
Genes (69): ACTB, ACTG1, ACTN1, ACTN4, AKT1, BCAR1, CAPN2, CAV1, CAV2, CCND3, COL1A1, COL1A2, COL2A1, COL4A1, COL4A2, COL6A2, COL6A3, CRK, EGF, EGFR, ERBB2, FLNA, FLNB, FLNC, HRAS, ITGA1, ITGA3, ITGA4, ITGA5, ITGA7, ITGAV, ITGB1, ITGB3, ITGB4, ITGB5, ITGB8, JUN, KDR, LAMA5, LAMB1, LAMB2, LAMC1, MAP2K1, MAPK3, MYL12A, MYL12B, MYL9, PARVA, PDGFB, PDGFRB, PIK3CB, PIK3CD, PIP5K1C, PPP1CA, PPP1R12C, PRKCA, PXN, RAC3, SHC1, SPP1, THBS1, THBS2, TLN1, TNC, TNN, VASP, VCL, VEGFB, ZYX

Column: aau4139_Table_S6.xlsx-Day14-Unnamed_1
Caption: Table S6
Genes (12): ARHGAP5, BRAF, COL9A1, GSK3B, LAMA2, MAPK10, MAPK8, PAK2, PAK3, PIK3R3, RELN, VAV3

Column: aau4139_Table_S6.xlsx-Day14-Pathway_Regulation_of_actin_cytoskeleton
Caption: Table S6
Genes (65): ACTB, ACTG1, ACTN1, ACTN4, ARHGEF1, ARPC1B, ARPC2, ARPC3, ARPC4, ARPC5, ARPC5L, BAIAP2, BCAR1, CFL1, CHRM3, CRK, CYFIP1, DIAPH2, EGF, EGFR, ENAH, EZR, FGF12, FGF2, FGFR1, GNG12, HRAS, IQGAP1, ITGA1, ITGA3, ITGA4, ITGA5, ITGA7, ITGAV, ITGB1, ITGB3, ITGB4, ITGB5, ITGB8, MAP2K1, MAP2K2, MAPK3, MSN, MYH14, MYH9, MYL12A, MYL12B, MYL9, PDGFB, PDGFRB, PFN1, PIK3CB, PIK3CD, PIP4K2C, PIP5K1C, PPP1CA, PPP1R12C, PXN, RAC3, RRAS, RRAS2, SLC9A1, SSH1, TMSB4X, VCL

Column: aau4139_Table_S6.xlsx-Day14-Unnamed_4
Caption: Table S6
Genes (13): APC, ARHGEF6, BDKRB2, BRAF, FGF19, FGFR2, IQGAP2, PAK2, PAK3, PIK3R3, SSH2, TMSB4Y, VAV3

Column: aau4139_Table_S6.xlsx-Day14-Pathway_Proteoglycans_in_cancer
Caption: Table S6
Genes (64): ACTB, ACTG1, AKT1, ARHGEF1, CAMK2D, CASP3, CAV1, CAV2, CD44, CD63, CDKN1A, CTTN, EGFR, ERBB2, EZR, FAS, FGF2, FGFR1, FLNA, FLNB, FLNC, FZD5, FZD8, GPC1, HBEGF, HRAS, HSPG2, IQGAP1, ITGA5, ITGAV, ITGB1, ITGB3, ITGB5, ITPR2, KDR, MAP2K1, MAP2K2, MAPK3, MDM2, MMP2, MMP9, MSN, MYC, PIK3CB, PIK3CD, PLAU, PLAUR, PPP1CA, PPP1R12C, PRKCA, PXN, RRAS, RRAS2, SDC1, SDC2, SDC4, SLC9A1, STAT3, TGFB1, TGFB2, THBS1, TIMP3, TLR4, WNT9A

Column: aau4139_Table_S6.xlsx-Day14-Unnamed_7
Caption: Table S6
Genes (11): ANK2, ANK3, BRAF, CBLB, DDX5, ERBB4, FZD10, FZD3, PDCD4, PIK3R3, PTCH1

Column: aau4139_Table_S6.xlsx-Day14-Pathway_p53_signaling_pathway
Caption: Table S6
Genes (26): BAX, BBC3, CASP3, CASP8, CCND3, CD82, CDKN1A, CDKN2A, EI24, FAS, GADD45A, GADD45B, IGFBP3, MDM2, PERP, PIDD1, PMAIP1, RRM2B, SERPINE1, SESN2, SHISA5, STEAP3, THBS1, TNFRSF10B, TP53I3, ZMAT3

Column: aau4139_Table_S6.xlsx-Day14-Unnamed_10
Caption: Table S6
Genes (7): ATM, CCNB2, CCNG2, CDK1, MDM4, RRM2, SESN3

Column: aau4139_Table_S6.xlsx-Day14-Pathway_AGE-RAGE_signaling_pathway_in_diabetic_complications
Caption: Table S6
Genes (34): AKT1, BAX, CASP3, CCL2, COL1A1, COL1A2, COL4A1, COL4A2, CXCL8, EDN1, EGR1, FOXO1, HRAS, ICAM1, IL1A, JUN, MAPK3, MMP2, NFKB1, PIK3CB, PIK3CD, PIM1, PLCB3, PLCD3, PRKCA, PRKCD, RELA, SERPINE1, STAT3, TGFB1, TGFB2, TGFB3, TGFBR2, VEGFB

Column: aau4139_Table_S6.xlsx-Day14-Unnamed_13
Caption: Table S6
Genes (7): CDKN1B, MAPK10, MAPK8, PIK3R3, PLCB4, SMAD4, TGFBR1

Column: aau4139_Table_S6.xlsx-Day14-Pathway_ECM-receptor_interaction
Caption: Table S6
Genes (32): AGRN, CD44, COL1A1, COL1A2, COL2A1, COL4A1, COL4A2, COL6A2, COL6A3, HSPG2, ITGA1, ITGA3, ITGA4, ITGA5, ITGA7, ITGAV, ITGB1, ITGB3, ITGB4, ITGB5, ITGB8, LAMA5, LAMB1, LAMB2, LAMC1, SDC1, SDC4, SPP1, THBS1, THBS2, TNC, TNN

Column: aau4139_Table_S6.xlsx-Day14-Pathway_Pathways_in_cancer
Caption: Table S6
Genes (75): AKT1, ARHGEF1, BAX, CASP3, CASP8, CDKN1A, CDKN2A, CDKN2B, COL4A1, COL4A2, CRK, CXCL8, DAPK3, DVL1, EDNRA, EGF, EGFR, EPAS1, ERBB2, ETS1, FAS, FGF12, FGF2, FGFR1, FOS, FOXO1, FZD5, FZD8, GNB2, GNG11, GNG12, GSTP1, HRAS, HSP90B1, ITGA3, ITGAV, ITGB1, JUN, KITLG, LAMA5, LAMB1, LAMB2, LAMC1, LPAR1, MAP2K1, MAP2K2, MAPK3, MDM2, MMP2, MMP9, MYC, NFKB1, NFKB2, NFKBIA, PDGFB, PDGFRB, PIK3CB, PIK3CD, PLCB3, PML, PRKCA, RAC3, RELA, RUNX1, SLC2A1, STAT3, TGFB1, TGFB2, TGFB3, TGFBR2, TPM3, TRAF1, TRAF4, VEGFB, WNT9A
